Gene lists read by software from the paper's tables and supplementary files (Rummagene). Names were converted to human gene symbols, whatever the organism studied; row order is not kept.

Genes (423): ABCD4, ABHD3, ACAD11, ACAP1, ACOT4, ACOX1, ACP3, ACYP2, ADORA3, ADPRH, AHI1, AK1, ANKDD1B, ANXA3, ARMC1, AS3MT, ASCC3, ASIC3, ASPHD2, ASRGL1, ATF5, ATG7, ATOX1, ATP2B4, ATP6V1G2, ATP8A1, ATPSCKMT, BAG4, BAG5, BAIAP2L2, BARD1, BCCIP, BEND7, BFSP1, BLTP3A, BOD1, BTBD7, BZW2, C15orf40, C5orf22, CACNA2D3, CAMK2G, CANX, CAPN1, CARMIL1, CBL, CC2D2B, CCDC116, CCDC146, CCDC167, CCDC62, CCR1, CCR3, CD40, CDA, CDHR1, CDK18, CENPN, CEP15, CEP68, CFAP36, CHCHD5, CIB1, CISD1, CKAP2, CLBA1, CLDN5, CLDND2, CLIP3, CNOT6L, COG1, COL12A1, COL4A4, COMMD9, COPG1, CORO1C, COX16, CPM, CSK, CTDNEP1, CTNNBL1, CTSD, CTSF, CTSH, CWF19L2, DBT, DCAF16, DCSTAMP, DDX31, DEFA4, DENND11, DHX32, DHX34, DHX38, DISP2, DLX6, DNAH6, DNAJA4, DPPA4, DSP, DUSP16, DYNC2I1, EIF2B1, EIF3F, EIF4E3, EIF6, ELF1, ELL, ELOA, ELP5, ENPP3, ENPP6, ENTPD4, FAM234A, FAM50B, FCRL2, FCRL3, FES, FGL2, FHL3, GATAD1, GCH1, GCN1, GET1, GGACT, GGCX, GGT1, GIGYF1, GLB1L, GLOD4, GNAI3, GNG5, GNPDA2, GOLGA8A, GPBP1, GPR153, GPR88, GYG1, HACD4, HACE1, HEATR4, HERC1, HFE, HIPK2, HLA-DOB, HLA-DPB1, HPCAL4, HSD17B12, HSD17B4, HSPA12A, IFIT3, IMP4, IMPA2, INO80D, INO80E, INPP5E, IPPK, IRAG1, IRF6, IWS1, JUN, KAT8, KBTBD7, KCNRG, KCTD20, KHNYN, KIAA0319, KLHDC7A, KLHL23, KLHL35, KLRC3, KREMEN1, KRTCAP3, LAMC1, LARS1, LDAF1, LEFTY2, LIME1, LIMK2, LIPA, LLGL2, LMO4, LPIN2, LRCH1, LRRC18, LSMEM1, LTBP3, LUZP1, LYPD2, MAF1, MAN1B1, MAP2K2, MAP3K1, MAPK9, MAPRE1, MARCHF6, MARCHF7, MCFD2, MDGA1, ME2, MED10, MED27, MGST2, MIDEAS, MOCS2, MPEG1, MPHOSPH6, MRAS, MRE11, MRPS35, MSANTD4, MSH3, MSH6, MTSS1, NCF2, NCOA7, NEFH, NEK1, NEK6, NELFCD, NFKBIA, NFU1, NIBAN1, NOC3L, NOC4L, NOMO3, NOTCH4, NPC1, NPRL3, NTN4, NUBP1, NUCB2, NUP88, NUP93, NUTM2B, NUTM2D, P3H2, PCYT1A, PDE8B, PDIA6, PFN2, PHF19, PHYH, PIAS4, PICALM, PIGZ, PIM1, PKP4, PLEKHA1, PLEKHA6, PLRG1, PLXDC1, POLR3K, POM121C, PPFIA4, PRDX3, PRKCB, PROCA1, PRPF38A, PRR11, PSD4, PSMA5, PSMB3, PSMB8, PTCH1, PTGDR, PTPRJ, PUM3, PUS7, PWWP2B, QSOX1, RAPGEF3, RBBP5, RBM18, RBM44, RCBTB1, RCN3, RELL2, RERE, RHCE, RHD, RHOU, RIOK1, RIPK1, RMI2, RNF138, RNF141, RNF182, RNF185, RNF19B, RNF4, ROMO1, RPL36, RPS8, RTEL1, RYBP, S100A11, SAAL1, SAXO2, SBF2, SBNO1, SCARB1, SCRN2, SDHAF1, SEC22C, SEL1L3, SELENOK, SEMA4D, SERP2, SERPINC1, SF3A3, SH2D4B, SH3BGR, SH3PXD2A, SHPRH, SIGLEC5, SIX5, SLC18A2, SLC25A29, SLC25A44, SLC26A8, SLC2A9, SLC35F6, SLFN11, SLFN13, SMIM20, SNCAIP, SPATA7, SPDL1, SREBF1, SRPK1, SSBP2, ST6GAL1, ST6GALNAC6, STAM2, STEAP2, STXBP5, SUMO3, SYCP2L, SYS1, TACC1, TANC2, TBK1, TCTN2, TDRD9, TERF2, TESMIN, TF, THBS1, TIMM17A, TIPARP, TLCD3A, TLCD4, TLE5, TM6SF1, TMC4, TMEM106B, TMEM8B, TNFRSF1B, TNNT3, TOMM5, TOR1AIP1, TP53RK, TPH1, TPM1, TPPP, TRAM1, TREML2, TRIB3, TRIM24, TRIM73, TRIP11, TRMO, TRPC4AP, TSHZ2, TSPOAP1, TTC3, TTLL3, TUT4, UBAP1L, UBE2B, UBE2L3, UBE2M, UBE2R2, UBN1, UBR3, UCHL5, ULK3, ULK4, UROS, USP6NL, USP8, VAPA, VARS2, VASH1, VMA22, VPREB3, VPS13C, VPS36, VRK2, WARS1, WARS2, WDSUB1, WSB1, ZBTB9, ZC3H14, ZFAND1, ZFP1, ZFYVE28, ZMAT3, ZMIZ2, ZMYM5, ZNF101, ZNF318, ZNF358, ZNF496, ZNF497, ZNF500, ZNF74, ZNF787, ZNF804A, ZNF85, ZNF880
Column: peerj-07-7435-s001.docx-0-Gene
Caption: 446 unique genes, including 58 genes that were significant in more than one panel (**Table S1**)  List of all candidate genes identified by TWAS for stroke (P value < 0.05)  Click here for additional data file

Paper: PMC6673425
